Source: Rummagene, which extracts columns of genes from supplementary tables. Genes are given as human symbols even where the study used another organism, and not in the table's order.

Genes (5): GAPDH HMOX1 NQO1 RUNX2 SPP1
Column: main.nxml--Genes
Caption: The method was consistent with our previous study.13 The primer sequences are listed in **Table 1**  The primer sequences used in this study. COL1, collagen type 1; RUNX2, runt-related transcription factor 2; OPN, osteopontin; Nrf2, nuclear factor erythroid-2-related factor-2; HO-1, heme oxygenase-1; NQO1, NADPH dehydrogenase quinone 1; GAPDH, glyceraldehyde-3-phosphate dehydrogenaseCOL1Reverse primer (5′-3′)RUNX2OPNNrf2HO-1NQO1GAPDH

Paper: PMC9201541
